Paper: PMC6882836
Source: Rummagene, which extracts columns of genes from supplementary tables. Genes are given as human symbols even where the study used another organism, and not in the table's order.

Column: 41598_2019_Article_54347.nxml--Important_Genes
Caption: 12% (49/420) of the patients, summing up a total 56 CNVs, 17 deletions and **3**  VOUS found in the cohortATAD2B, UBXN2AGABRR1, GABRR2AGAP1, GBX2SMYD3DLG2IMPA1NPHP1KCNQ2, CHRNA1PSEN1, NUMBP1DYNLRB2, CDYL2SGCG, SACSDYNC2H1NOTCH1CACNA1HZFP42DIAPH3DOCK8, KANK1CCRN4LUBAP1, NUDT2CORD2PLK4MDGA1CSPP1DSCAML1, CEP164, BACE1RBFOX1PEX5LBBS4CTN6, CHL1ARID1B, SYNJ2NOVA1GRID1NPH1KAL1MIR, NLRP12CRLF3-NFIA5 OMIMsNSG1ARPC5, APOBEC4, RGL1THRBDOCK4NOC2LMSH3, RASGRF2, CKMT2NEGR1IPO8, CAPRIN2, DDX11PARG, MSMBP, NCOA4, TIMM23IPMK, CISD1, UBE2D1, TFAMTSHZ1UQCRC2, EEF2K, CDR2ZNF2, MRPS5, KCNIP3OTOGL, PTPRQ
Genes (28): BBS4, NSG1, CRLF3, NEGR1, IMPA1, NOCT, DYNC2H1, DLG2, CACNA1H, PEX5L, GRID1, ZFP42, NPHP1, CSPP1, PLK4, NFIA, NOVA1, RBFOX1, CRX, SMYD3, TSHZ1, DIAPH3, DOCK4, NOC2L, MDGA1, NOTCH1, ANOS1, THRB
